Paper: PMC6629967
Gene lists read by software from the paper's tables and supplementary files (Rummagene). Names were converted to human gene symbols, whatever the organism studied; row order is not kept.

Column: fmicb-10-01495.nxml--Gene
Caption: of a human protein. This score represents the probability that a substitution is damaging (**Table 1**)  Rare variants identified in patients with paralytic poliomyelitisCREBBPVPS16CC2D1ATP53BP2ERAP1MX1TNIP1DHX36ULK1NOS2BNIP2CHRNA1UBA7CTSLCTSCFOSANXA6MMP8GBP1CHRNA7USP25ANXA5ARHGAP21BNIP3TRAF2PTPN22NOD1CHRNGPMAIP1VPS18ATG7CHRNA5TRIM67C3AR1CHRNA10MMP2
Genes (36): ANXA5 ANXA6 ARHGAP21 ATG7 BNIP2 BNIP3 C3AR1 CC2D1A CHRNA1 CHRNA10 CHRNA5 CHRNA7 CHRNG CREBBP CTSC CTSL DHX36 ERAP1 FOS GBP1 MMP2 MMP8 MX1 NOD1 NOS2 PMAIP1 PTPN22 TNIP1 TP53BP2 TRAF2 TRIM67 UBA7 ULK1 USP25 VPS16 VPS18
